Paper: PMC5777578
Source: Rummagene, which extracts columns of genes from supplementary tables. Genes are given as human symbols even where the study used another organism, and not in the table's order.

Column: v1.xml-Table_2-Gene
Genes (17): A2ML1, BRAF, CBL, HRAS, KRAS, LZTR1, MAP2K1, MAP2K2, NRAS, PTPN11, RAF1, RASA2, RIT1, RRAS, SHOC2, SOS1, SOS2
